Paper: PMC8425838 (part 1 of 3)
Source: Rummagene, which extracts columns of genes from supplementary tables. Genes are given as human symbols even where the study used another organism, and not in the table's order.

Column: painreports-6-e950-s001.xlsx-Table_4-Unnamed_1
Caption: SUPPLEMENTARY MATERIAL
Genes (759): ABCA1, ABCG1, ABHD5, ABI2, ABL2, ACAP2, ACBD5, ACSL3, ACVR1B, ADAM17, ADAM19, ADAMTS9, ADGRB3, ADGRL3, ADIPOR2, AFF4, AGFG1, AGFG2, AGO1, AGO3, AHCYL2, AJUBA, AK4, AKT3, ALDH6A1, ANKIB1, ANKRD13B, ANKRD9, ANP32E, AP3M1, APBA1, APC, APCDD1, APLN, APP, APPL1, ARHGEF15, ARHGEF26, ARL6IP1, ARPP19, ARRDC3, ARSB, ASB7, ATG14, ATG16L1, ATP2A2, ATP2B2, ATP7A, ATXN1, ATXN3, AVL9, BACE1, BACH2, BAK1, BCL11B, BCL2, BCL2L1, BCL2L11, BCL2L2, BCL6, BDH1, BMF, BMP2K, BMPR1A, BMPR2, BNIP2, BRMS1L, BRSK2, BRWD1, BTBD3, BTG2, BTRC, C1GALT1, C2CD4C, CADM1, CADM3, CALD1, CAMK2A, CAMKK2, CAPN10, CASK, CASP3, CAV2, CBFA2T3, CBX2, CBX5, CBX7, CCDC88A, CCNJ, CCNJL, CCNY, CCSER2, CD274, CD69, CDC42, CDC42SE2, CDCA4, CDH22, CDK6, CDS1, CELF2, CELSR2, CEP97, CERCAM, CHD7, CHKA, CHL1, CHRNA7, CHST1, CKAP4, CKAP5, CLMN, CLOCK, CLTC, CNOT6, CNTNAP1, CNTNAP2, COG3, COL1A1, COL1A2, COL24A1, COL27A1, COL2A1, COL3A1, COL4A1, COL4A2, COL4A3, COL4A5, COL4A6, COL5A3, COPS2, CPEB1, CPEB2, CPEB3, CPEB4, CPLX2, CPM, CPSF2, CREB1, CREBZF, CRK, CRY2, CRYBG3, CSGALNACT2, CSMD1, CSNK1G1, CSRNP3, CWC25, CX3CL1, CXADR, CYLD, CYRIB, CYTH1, CYTH3, DAAM2, DAGLA, DCAF5, DCLRE1C, DCUN1D3, DCX, DDN, DDR2, DDX19B, DDX3Y, DDX5, DENND5B, DERL2, DGKD, DGKE, DGKI, DIO2, DLC1, DLG2, DLG5, DLL1, DLL4, DLX3, DMD, DMXL1, DNAJC27, DNM1, DNM1L, DNMT3A, DOCK9, DOT1L, DPYSL5, DR1, DSEL, DUSP2, DUSP7, DYNC1I1, DYNLL2, E2F3, EDEM1, EEF2K, EFNA2, EFNA5, ELAVL2, ELAVL4, ELFN2, ELN, EML5, EMP2, EN2, ENPP5, ENTPD5, ENTPD7, EPHA4, EPHB2, EPHB3, EPN2, ERBB3, ERBB4, ERCC6, ERLIN2, ERO1A, ESYT2, ETNK1, ETV6, EZH1, F3, FA2H, FAM117B, FAT3, FBN1, FBXL16, FBXL3, FBXO21, FBXO3, FBXO38, FBXW7, FCHSD2, FEM1B, FGD6, FGF2, FHIP2B, FICD, FMN2, FNIP1, FNIP2, FOXN2, FRAS1, FREM2, FSTL1, FUBP1, FUT9, FZD4, GABBR2, GABPA, GABPB2, GALNT15, GAS7, GJA3, GLCE, GM2A, GNAL, GNPTAB, GOLGA1, GOLT1B, GPAT4, GPCPD1, GPR157, GPR63, GRAMD1B, GREM2, GRHL1, GRIK3, GRIN1, GRIN2B, HAP1, HAS3, HBP1, HDX, HEATR3, HECW2, HEG1, HERPUD2, HIF1A, HIF3A, HIP1, HIPK1, HIPK3, HLF, HMGA1, HMGA2, HNRNPA0, HNRNPA2B1, HOMER1, HOXA9, HPCAL4, HRK, HS2ST1, HUNK, HYCC1, HYCC2, ID1, IFT56, IGDCC4, IGF1, IGF1R, IGFBP3, IL10, IL13, IL5RA, ILDR2, ING5, INSM1, IPCEF1, IPMK, IRF1, IRF4, ISG20L2, ISLR2, ITFG1, ITGA4, ITGA6, ITGAV, ITGB3, ITGB8, ITPK1, ITPRID2, ITSN1, JAKMIP2, JARID2, KATNBL1, KCNC3, KCNJ10, KCNJ6, KCNK1, KCNK3, KCTD5, KDM2A, KDM5B, KDM6B, KIF13A, KIF1A, KIF21B, KIF23, KIF5A, KIF5C, KIT, KLF10, KLF7, KLHL21, KLHL23, KLHL42, KMT2A, KMT2C, KPNA1, KPNA2, KPNA4, LARP1, LARP4, LCOR, LDLRAD4, LGR4, LHFPL2, LHFPL3, LIFR, LIN28A, LIN28B, LIN7C, LMTK2, LNPEP, LONRF3, LPCAT1, LPP, LRIG2, LRP1B, LRP6, LRRC10B, LRRC55, LRRTM1, LUC7L, LUZP1, MACF1, MAML1, MAN1A2, MAP2K4, MAP3K1, MAP3K2, MAPK1, MAPK14, MAT2A, MBD2, MBTD1, MCC, MCL1, MDN1, MECP2, MED14, MED17, MED28, MEMO1, MFHAS1, MFN1, MGA, MGAT4A, MGLL, MID2, MIDEAS, MIER1, MMGT1, MMP16, MORN4, MRFAP1, MTCL2, MTF1, MTSS2, MTUS1, MXI1, MYCBP, MYLIP, MYO10, MYO5A, MYO9A, N4BP1, N4BP2, N4BP2L2, NAA50, NACC1, NACC2, NCOR1, NDFIP2, NDNF, NDST1, NECAB1, NECTIN1, NEDD4L, NEO1, NETO1, NETO2, NFAT5, NFATC3, NFE2L1, NFE2L2, NFIA, NFIX, NFYA, NHLRC1, NHSL2, NKAIN1, NPAT, NPNT, NPTN, NPTX1, NR1D2, NR2C2, NRARP, NREP, NRIP1, NRSN1, NSG2, NSL1, NUCKS1, NUDT11, OCLN, OGT, ONECUT2, OSBPL3, OSBPL8, OSR1, OTUD4, OXSR1, PAFAH1B1, PAK2, PAK3, PANK1, PAPPA, PAX3, PBX3, PCDH10, PCDHAC1, PCGF3, PCNX1, PDE7B, PDGFRA, PDS5B, PELI2, PEX13, PFKFB3, PHIP, PIK3IP1, PIK3R1, PIP4P2, PITPNA, PITPNC1, PITPNM2, PKD2, PLAGL2, PLAT, PLEKHA1, PLEKHA3, PLXNA2, PLXND1, POGLUT3, POU3F3, PPARGC1B, PPP1R13L, PPP1R3B, PPP1R9B, PPP3R1, PPP6C, PPTC7, PRKAR2A, PRNP, PRRC2B, PRRX1, PSD3, PSIP1, PSME3, PTEN, PTPRD, PTPRG, PTPRJ, PUM1, PUM2, PURG, QSER1, QTMAN, RAB11B, RAB11FIP1, RAB11FIP4, RAB14, RAB21, RAB30, RAB5B, RALGPS1, RANBP2, RAPGEFL1, RASGRP1, RBM18, RCAN3, RDX, RECK, REPS2, RETREG2, RETREG3, REV3L, RGMA, RGS17, RHOA, RICTOR, RIOK3, RNF11, RNF141, RNF150, RNF152, RNF4, RNF44, ROBO1, ROBO2, RORA, RORB, RRAGD, RS1, RSF1, RSRC2, RUNX1, RUNX3, SALL3, SALL4, SBNO1, SCAMP5, SCMH1, SCML4, SCN1A, SCN4B, SCN8A, SDC2, SDC3, SEC63, SEL1L3, SENP2, SENP5, SERINC3, SESTD1, SETD7, SGMS2, SGTB, SH3D19, SH3RF3, SHISA6, SHROOM2, SHROOM4, SIK1, SIRAL2, SIX2, SIX4, SKI, SKIL, SLC10A7, SLC16A14, SLC16A7, SLC19A2, SLC23A2, SLC24A2, SLC24A3, SLC25A24, SLC2A3, SLC2A4, SLC30A1, SLC31A1, SLC35E1, SLC35E2B, SLC6A11, SLC6A4, SLC6A8, SLC7A11, SLC7A14, SLC8B1, SLIT3, SMAD2, SMAD7, SMG7, SMIM15, SMOC1, SMTNL2, SNAP25, SNTB2, SNX27, SNX30, SNX9, SOCS6, SORT1, SOX11, SOX4, SP1, SPAG1, SPARC, SPEN, SPIRE1, SPOCK2, SPRED1, SPRED3, SPSB4, SPTBN2, SQSTM1, SRCIN1, SREK1, SRM, ST6GALNAC5, STARD13, STAU2, STIM2, STK24, STK35, STK38, STK40, STON2, STRADB, STRN, STT3A, STYX, SYAP1, SYT11, SYT2, TANC2, TAPT1, TASOR, TBC1D12, TBC1D20, TBC1D30, TBC1D8B, TBL1XR1, TBX5, TCF4, TCF7L2, TEAD1, TECPR2, TEF, TENM4, TET2, TFAM, TFAP2B, TGFA, TGFB1, TGFB2, TGFBR1, TGFBR2, TGFBR3, TGIF1, THBS1, TLR4, TMC7, TMCC1, TMED5, TMED8, TMEM106B, TMEM178B, TMEM184B, TMEM240, TMEM245, TMEM248, TMEM33, TMEM64, TMOD1, TMOD2, TNKS2, TNRC6A, TNRC6C, TOB1, TOMM34, TOMM40, TOR1AIP2, TOX4, TRAF3, TRAPPC8, TRIB2, TRIM71, TRPC3, TRRAP, TSPAN2, TSPAN9, TTPAL, TULP4, UBALD2, UBE2L3, UBE2N, UBE2V2, UBR3, ULK1, USP25, USP3, UTRN, VAV3, VEGFA, VPS37A, VSNL1, VSX1, WARS2, WASF2, WDR37, WDTC1, WEE1, WNT11, WNT3A, WWP2, XPR1, XRN1, XYLT2, YAF2, YES1, YIPF6, YPEL1, YTHDF3, YWHAZ, YY1, ZBTB10, ZBTB8B, ZC3HAV1L, ZCCHC24, ZDHHC20, ZFAND4, ZFPM2, ZHX3, ZMAT3, ZNFX1, ZNRF2

Column: painreports-6-e950-s001.xlsx-Table_4-Unnamed_12
Caption: SUPPLEMENTARY MATERIAL
Genes (53): ACVR1B, APLN, ATG16L1, ATP2A2, ATXN1, BCL2L1, BCL2L11, BTG2, CADM1, CASP3, CAV2, CD274, CLMN, COL1A1, CPLX2, DIO2, DLG2, EFNA2, ERO1A, FGF2, HNRNPA0, HOMER1, IGF1, IL10, ISLR2, KIT, LUZP1, MAPK14, MBD2, MYLIP, MYO5A, NR1D2, OTUD4, PAFAH1B1, PDGFRA, PKD2, PTEN, PTPRD, PUM2, RAB11FIP4, RAB5B, RECK, RHOA, SIX2, SLC6A4, SPIRE1, SQSTM1, STK35, TGFB1, TGFB2, TGFBR2, TLR4, VEGFA

Column: painreports-6-e950-s001.xlsx-Table_4-Unnamed_13
Caption: SUPPLEMENTARY MATERIAL
Genes (55): ABCA1, ACVR1B, APP, ARSB, ATG16L1, BCL2, BCL2L11, BCL6, BNIP2, CADM1, CAV2, CD274, CHRNA7, CNTNAP2, COL2A1, COL5A3, CX3CL1, CYRIB, DNM1L, DNMT3A, EFNA2, EPHB2, EPHB3, FBXL3, FZD4, IGF1, IL10, IRF4, KIF13A, KIT, LIN7C, MECP2, MYO5A, NFE2L2, PAFAH1B1, PPP1R9B, PRNP, PRRX1, PTPRD, RAB5B, RECK, RHOA, RIOK3, ROBO2, SGTB, SHISA6, SLC6A11, SNAP25, TAPT1, TGFB1, THBS1, TLR4, UTRN, VEGFA, WNT3A

Column: painreports-6-e950-s001.xlsx-Table_4-Unnamed_14
Caption: SUPPLEMENTARY MATERIAL
Genes (68): ABHD5, ACSL3, ACVR1B, ADAMTS9, AJUBA, APBA1, APP, ARRDC3, ATG16L1, BCL2, BCL2L1, BCL2L11, CADM1, CAV2, CD274, CDC42, CDK6, CX3CL1, CYLD, DCLRE1C, DERL2, DLG2, DMD, DR1, EMP2, EPHB2, EPHB3, GNAL, HIF1A, HIPK1, HOMER1, ID1, IGF1, ITGB3, KIT, KLF10, MAPK1, MAPK14, MECP2, MYO5A, NAA50, NFE2L2, NR2C2, PDGFRA, PLEKHA3, PUM1, RANBP2, REV3L, RORA, SCN1A, SHISA6, SHROOM2, SLC6A4, SLC7A11, SLIT3, SNAP25, SP1, SQSTM1, SYT11, TGFB1, TGFBR2, THBS1, TLR4, TMOD1, VEGFA, WNT3A, YY1, ZFPM2

Column: painreports-6-e950-s001.xlsx-Table_4-Unnamed_15
Caption: SUPPLEMENTARY MATERIAL
Genes (63): ABCG1, AJUBA, APP, ATXN1, BACE1, BAK1, BCL11B, BCL2, BCL2L11, CADM1, CAMK2A, CASP3, CAV2, CBX2, CCNJ, CD274, CDC42, CREB1, CRK, CRY2, DYNLL2, ENTPD5, EPHA4, FCHSD2, HNRNPA0, IGF1, IL10, IRF1, ITGB3, KIF5A, KIT, LHFPL2, MAPK14, MID2, NEDD4L, NRIP1, OTUD4, PDGFRA, PEX13, PKD2, PLXNA2, PTEN, PUM2, RECK, RHOA, SDC2, SETD7, SHISA6, SLC6A11, SOX4, SYT11, TCF7L2, TGFB1, TGFBR1, TLR4, TMOD1, TMOD2, TOMM40, TRAPPC8, TRIB2, TRPC3, VEGFA, WNT3A

Column: painreports-6-e950-s001.xlsx-Table_4-Unnamed_16
Caption: SUPPLEMENTARY MATERIAL
Genes (65): ABCA1, ACVR1B, ALDH6A1, ATG14, ATP2A2, BCL2, BCL2L1, BCL2L11, BCL6, BRWD1, BTRC, CAMK2A, CASK, CASP3, CELF2, COL4A2, CREB1, CRK, CYRIB, DDR2, EFNA5, EMP2, ERBB3, FBXL3, GRIK3, GRIN1, IL13, IRF4, ITGB3, JARID2, KIF5A, KIT, MECP2, MFHAS1, MID2, MYO5A, NACC2, NEDD4L, NR2C2, NRARP, OTUD4, PAK2, PDGFRA, PEX13, PLAGL2, PLAT, PLEKHA1, PLXNA2, PLXND1, PTEN, RAB5B, RANBP2, RASGRP1, RHOA, RIOK3, SLC2A4, SLC6A4, STON2, TAPT1, TET2, TGFB1, TGFB2, TLR4, TRIB2, VEGFA

Column: painreports-6-e950-s001.xlsx-Table_4-Unnamed_17
Caption: SUPPLEMENTARY MATERIAL
Genes (61): ACVR1B, ADAMTS9, BCL2L1, BCL6, BTG2, CASK, CDC42, CHRNA7, CLOCK, CREB1, CXADR, DERL2, DLG2, DLL1, DNM1L, EFNA5, EMP2, EPHA4, FBXL3, HAP1, HIF1A, IGF1, IL10, IL13, ITGB3, ITGB8, KIF5C, KIT, KMT2A, MECP2, NR1D2, NUCKS1, OSBPL8, PAFAH1B1, PKD2, PLEKHA1, PLEKHA3, PLXNA2, PLXND1, PPP1R9B, PTPRJ, RAB5B, RASGRP1, RHOA, RNF152, RUNX3, SDC2, SIX2, SNX9, SOX4, SP1, TBX5, TGFB1, TGFBR1, TLR4, UBE2V2, UBR3, VEGFA, WEE1, WNT3A, YY1

Column: painreports-6-e950-s001.xlsx-Table_4-Unnamed_18
Caption: SUPPLEMENTARY MATERIAL
Genes (60): ABCA1, ACVR1B, AGFG1, APBA1, APP, ATP2A2, BCL2, BCL2L11, BCL6, BMPR1A, CEP97, CHD7, CLMN, CRY2, DLL4, DNM1L, EFNA5, EPHB2, EZH1, FBXW7, GRIN1, HIF3A, HNRNPA0, IGF1, IGFBP3, IL10, ITGB3, ITGB8, KIF23, KIT, MAPK14, MBD2, MECP2, MID2, NR2C2, NRIP1, PAK2, PAPPA, PEX13, PLEKHA3, PLXNA2, PUM1, RAB21, RASGRP1, RHOA, RORA, SDC2, SKIL, SLC6A4, SPRED1, TBC1D20, TCF7L2, TGFB1, TGFBR1, TMOD2, TOMM40, TRAF3, VEGFA, WNT3A, XPR1

Column: painreports-6-e950-s001.xlsx-Table_4-Unnamed_19
Caption: SUPPLEMENTARY MATERIAL
Genes (64): ABCA1, ADIPOR2, AGFG1, AJUBA, APP, ATP2A2, ATP2B2, ATXN1, BAK1, BCL2L1, BCL2L11, BCL6, BRMS1L, BRWD1, CDC42, COL1A1, CPLX2, CRY2, DDR2, DLL1, FZD4, GRIN1, HAP1, HMGA2, IGF1, ITGA4, ITGAV, ITGB3, KLF10, LIN28A, LNPEP, MBD2, NSG2, PAFAH1B1, PAK2, PAX3, PDGFRA, PDS5B, PLXND1, PTEN, PUM2, RANBP2, RHOA, ROBO2, SDC3, SEC63, SERINC3, SHISA6, SIK1, SKIL, SLC6A4, SLC7A11, SMAD7, SNAP25, SOCS6, SYT2, TGFA, TGFB1, TGFBR1, TLR4, TOMM40, TRIB2, VAV3, VEGFA

Column: painreports-6-e950-s001.xlsx-Table_4-Unnamed_20
Caption: SUPPLEMENTARY MATERIAL
Genes (52): ADIPOR2, AJUBA, BACE1, CASP3, CBX7, CCNJL, CCNY, CDC42, CRK, CX3CL1, CYRIB, DDX5, DLL4, DNM1L, EFNA5, EPHA4, FBXL16, FGF2, IGFBP3, IL10, ITGB8, KIT, MAPK14, MBD2, MECP2, NRARP, OGT, OXSR1, PAK3, PLEKHA1, PLXNA2, PLXND1, PUM1, RAB21, RANBP2, RHOA, RS1, SCN1A, SIK1, SKIL, SLC30A1, SLC6A4, SP1, SPARC, SPSB4, TCF7L2, TGFBR2, TMOD1, VEGFA, WNT11, WNT3A, YY1

Column: painreports-6-e950-s001.xlsx-Table_4-Unnamed_21
Caption: SUPPLEMENTARY MATERIAL
Genes (57): ACBD5, ADAM17, APBA1, ATG16L1, ATP7A, BCL2, BMP2K, BRMS1L, BTRC, CADM1, CCNJ, CREB1, CX3CL1, CYTH3, DERL2, DGKI, DIO2, DLL1, ELAVL4, EMP2, HAP1, HIF1A, HMGA2, IGF1, IL10, IRF1, KDM2A, KMT2A, KMT2C, LRRTM1, LUC7L, MAPK1, NPTN, NPTX1, NUCKS1, OSBPL8, PAK3, PLXNA2, PLXND1, PRNP, PSME3, PUM1, SDC3, SLC2A4, SLC8B1, SLIT3, SPRED1, STRADB, SYT2, TBX5, TCF4, TGFBR2, TRAF3, TRIB2, UBR3, XPR1, YY1

Column: painreports-6-e950-s001.xlsx-Table_4-Unnamed_22
Caption: SUPPLEMENTARY MATERIAL
Genes (55): AGFG1, AJUBA, APP, ATP2A2, BCL2L1, BCL2L11, BCL6, BMP2K, CADM1, CASP3, CDC42, CERCAM, COL4A3, CRY2, CYRIB, DCLRE1C, DERL2, EFNA5, EMP2, EPHA4, FBN1, FBXW7, FGF2, GPCPD1, HIF1A, HLF, HMGA2, HOMER1, ID1, IGF1, ING5, ITGA4, KIF5C, MAPK1, MED28, MFHAS1, PAK3, PEX13, PUM1, PUM2, RAB11B, RAB11FIP4, RHOA, RIOK3, SIK1, SP1, SPAG1, STRADB, TET2, TGFB1, TGFB2, VEGFA, WNT11, WWP2, XPR1

Column: painreports-6-e950-s001.xlsx-Table_4-Unnamed_23
Caption: SUPPLEMENTARY MATERIAL
Genes (59): ABCA1, APLN, APPL1, ATG16L1, BACE1, BMPR1A, BMPR2, CADM1, CAV2, CHL1, CLOCK, CPEB1, CREB1, CRK, CYTH1, DDR2, DLG5, DNAJC27, DOT1L, EMP2, EPHA4, EPHB2, EPN2, FBXW7, GM2A, HECW2, HNRNPA0, HOXA9, ID1, IGF1, IRF1, ITGA6, ITGAV, KIF5A, KIT, KLF10, MACF1, MBD2, MID2, NUCKS1, OTUD4, PAK2, PAK3, PKD2, PLAT, PLXNA2, PPP1R9B, RAB21, RECK, RHOA, SEC63, SKIL, SLC6A4, SP1, STIM2, TBX5, TENM4, TRAF3, VEGFA

Column: painreports-6-e950-s001.xlsx-Table_4-Unnamed_24
Caption: SUPPLEMENTARY MATERIAL
Genes (56): APC, APP, ATP2B2, BCL2L1, BCL6, CHRNA7, CLMN, COL1A1, CX3CL1, DERL2, DGKI, DUSP2, EFNA5, ERLIN2, FBN1, HAP1, HECW2, HIP1, HMGA2, IGF1R, ITGA6, ITGAV, KIF5C, LHFPL2, MAPK14, MID2, MMP16, NPNT, NREP, PAFAH1B1, PAK2, PAPPA, PDGFRA, PIK3R1, PLXNA2, PLXND1, PPP1R9B, PSIP1, RAB11FIP4, RAB14, RAB21, RORB, SALL4, SERINC3, SLC7A11, SP1, SPIRE1, SPSB4, TBC1D20, TEF, TGFB2, TLR4, TRAF3, ULK1, VEGFA, WNT3A

Column: painreports-6-e950-s001.xlsx-Table_4-Unnamed_25
Caption: SUPPLEMENTARY MATERIAL
Genes (54): ACVR1B, APP, BCL2, BCL2L1, CBX2, CHRNA7, CNTNAP2, CRK, CX3CL1, DLL4, EPHB2, HECW2, HIF1A, HIF3A, IRF4, ISLR2, KDM2A, KDM5B, KIF5C, KIT, LARP1, LGR4, MECP2, MED17, MYO10, NFE2L1, NFYA, NREP, PAFAH1B1, PCDH10, PEX13, PIK3R1, PUM1, RAB21, RECK, RHOA, RIOK3, SEC63, SIK1, SLIT3, SNAP25, SOCS6, SPTBN2, TBC1D20, TET2, TGFA, TGFB1, TGFBR2, ULK1, USP25, VAV3, VPS37A, YY1, ZDHHC20

Column: painreports-6-e950-s001.xlsx-Table_4-Unnamed_26
Caption: SUPPLEMENTARY MATERIAL
Genes (53): ADAM17, ADIPOR2, AGFG1, APBA1, ATP7A, BCL6, BRWD1, CADM1, CASP3, CAV2, CPLX2, CYLD, CYTH1, DLG2, EPHB3, ERO1A, HERPUD2, HOXA9, IGF1, IL10, ISLR2, KIT, KPNA1, MAP2K4, MAPK1, MCL1, MED14, NDNF, NRIP1, NSG2, PAFAH1B1, PLXND1, PUM1, ROBO2, RORA, RSF1, RUNX3, SHISA6, SIK1, SLC16A7, SLC8B1, SP1, SPARC, TCF4, TCF7L2, TGFA, TGFB1, TGFB2, TMOD1, TNKS2, WNT3A, WWP2, YY1

Column: painreports-6-e950-s001.xlsx-Table_4-Unnamed_27
Caption: SUPPLEMENTARY MATERIAL
Genes (51): ABCG1, ACVR1B, AJUBA, APPL1, BACE1, BCL2, BCL2L11, BCL6, BMF, BMPR2, BTRC, CADM1, CAV2, CCNJL, CDC42, CDH22, CHRNA7, COL1A1, CX3CL1, CXADR, DNAJC27, DR1, EPHB2, FGF2, GRIN1, ING5, IRF1, ITGB3, KIT, LARP1, LGR4, MAPK14, MYO5A, NPTN, NRARP, PAK3, PLXND1, PTEN, PTPRJ, RAB21, RASGRP1, RHOA, RORA, SERINC3, SKIL, SLIT3, SOCS6, SYT11, TCF4, TCF7L2, YY1

Column: painreports-6-e950-s001.xlsx-Table_4-Unnamed_28
Caption: SUPPLEMENTARY MATERIAL
Genes (50): ABHD5, ACVR1B, ARSB, BCL6, CPLX2, CRK, CXADR, DLL4, DUSP2, EPHB2, FBN1, FBXW7, FCHSD2, ITGB3, JARID2, KMT2A, LGR4, LIFR, MAP2K4, MAPK1, MID2, NKAIN1, OSBPL8, PAFAH1B1, PAK2, PAK3, PAPPA, PBX3, PCDHAC1, PDGFRA, PKD2, PLAT, PTEN, PUM1, PUM2, RGMA, RHOA, RSF1, SCMH1, SCN1A, SNX9, SPOCK2, SPTBN2, SYT2, TASOR, TGFB1, TGFBR2, TMEM106B, TNKS2, WNT11

Column: painreports-6-e950-s001.xlsx-Table_4-Unnamed_29
Caption: SUPPLEMENTARY MATERIAL
Genes (48): ABCG1, ACVR1B, APC, ATG14, BAK1, BCL2L1, CASP3, CBFA2T3, CDC42, CHD7, CHRNA7, CLMN, CNOT6, COL1A1, CX3CL1, DCX, EPHB3, ERBB4, HERPUD2, HOXA9, IGF1R, IL10, ING5, IRF1, ITGA4, LARP1, MYO5A, NHLRC1, NRARP, PAK2, PDS5B, PEX13, PLXND1, PRNP, PTEN, PTPRJ, PUM1, ROBO1, SKIL, SPAG1, SPRED1, TCF7L2, TGFB1, TGFB2, TRAF3, TRAPPC8, VAV3, WNT3A

Column: painreports-6-e950-s001.xlsx-Table_4-Unnamed_30
Caption: SUPPLEMENTARY MATERIAL
Genes (50): ADIPOR2, AJUBA, APC, APP, BCL2, BCL2L1, CADM3, CD274, CHD7, CLTC, CPLX2, CXADR, DAGLA, DMD, DUSP2, FGF2, GM2A, HEATR3, IGF1, IL13, KCNJ10, KIT, MACF1, MAP2K4, NFAT5, NFE2L2, NPTN, NRARP, NSG2, OGT, OXSR1, PAK3, PDGFRA, PLEKHA1, PPP1R9B, PTPRJ, RAB14, RHOA, RIOK3, SIK1, SMAD7, SP1, SQSTM1, SYT2, TASOR, TGFB1, TLR4, UBE2N, WNT3A, ZDHHC20

Column: painreports-6-e950-s001.xlsx-Table_4-Unnamed_31
Caption: SUPPLEMENTARY MATERIAL
Genes (48): APCDD1, ATG14, ATXN1, BCL2L11, BCL6, CASP3, CPEB1, CREB1, CXADR, DLL1, DMD, DNAJC27, DNM1L, EFNA5, HAS3, IL10, IL13, KIT, KMT2A, LHFPL2, LIN28A, LIN7C, MACF1, MTCL2, MYLIP, MYO10, NFAT5, OGT, OTUD4, PAFAH1B1, PLXNA2, PPARGC1B, PUM2, RHOA, RNF152, RORB, SCMH1, SKIL, SLIT3, SQSTM1, STARD13, SYT2, TGFA, TGFBR1, THBS1, TMOD2, ULK1, WNT3A

Column: painreports-6-e950-s001.xlsx-Table_4-Unnamed_32
Caption: SUPPLEMENTARY MATERIAL
Genes (47): ACVR1B, ADIPOR2, APP, ATG14, BCL2, BCL2L1, BCL6, CADM1, CBFA2T3, CHD7, CNTNAP1, COL1A1, CYLD, CYRIB, DCLRE1C, DLL1, EFNA5, EPHB3, FZD4, HIF1A, HOXA9, IL10, ITGA4, ITGAV, KIF5A, KLF10, KPNA1, KPNA2, LGR4, MAPK1, MYLIP, NPTN, NR2C2, NRIP1, PAFAH1B1, PAK3, PDGFRA, PTEN, RAB14, RHOA, RORB, SLC6A4, SNX27, SP1, TMOD2, TRAF3, UBE2V2

Column: painreports-6-e950-s001.xlsx-Table_4-Unnamed_33
Caption: SUPPLEMENTARY MATERIAL
Genes (48): BAK1, BCL2, BCL2L1, BMPR1A, CRK, CX3CL1, DLL1, DNM1, DNM1L, DPYSL5, EMP2, EPHB3, GPR157, HECW2, HOMER1, HYCC1, IL13, IRF1, KDM5B, KIF23, KIF5A, KIT, KPNA2, LIN28A, LRRTM1, MACF1, MAP2K4, MAPK1, MCL1, MECP2, MYO10, NCOR1, NFE2L2, OXSR1, PUM1, RGMA, RHOA, RUNX1, SP1, SPARC, STON2, TGFA, TGFBR2, TNKS2, UBE2L3, WNT3A, YES1, YY1

Column: painreports-6-e950-s001.xlsx-Table_4-Unnamed_34
Caption: SUPPLEMENTARY MATERIAL
Genes (46): AKT3, APP, ATG14, ATP2A2, BCL2L1, BCL2L2, CADM1, CAPN10, CLMN, COL1A1, COL2A1, CPLX2, CXADR, CYTH3, DERL2, E2F3, EFNA5, FBXW7, FGF2, HERPUD2, IGF1, IRF1, IRF4, ITGB3, KLHL42, LHFPL2, LIN7C, MAT2A, NFE2L2, PAK3, PDGFRA, PTEN, RAB30, SCN1A, SERINC3, SOX11, SPAG1, SPSB4, TGFB1, TGFB2, TGFBR1, TLR4, TRAPPC8, ULK1, WNT11, WNT3A

Column: painreports-6-e950-s001.xlsx-Table_4-Unnamed_35
Caption: SUPPLEMENTARY MATERIAL
Genes (47): ADIPOR2, ANKIB1, ARL6IP1, ARRDC3, ATG14, BCL2L11, CASP3, CRK, CX3CL1, CXADR, CYRIB, CYTH1, DCUN1D3, DLL1, DLX3, DNAJC27, EMP2, ETV6, FZD4, HMGA2, HNRNPA0, IGF1, IGF1R, ITGB3, JARID2, KDM5B, KIF5C, LGR4, MFHAS1, NEO1, PEX13, PPP1R9B, PTEN, RHOA, RIOK3, RORA, SGTB, SMAD7, SNAP25, SPARC, STARD13, STIM2, SYT11, TGFB2, WNT11, WNT3A, ZDHHC20

Column: painreports-6-e950-s001.xlsx-Table_4-Unnamed_36
Caption: SUPPLEMENTARY MATERIAL
Genes (47): ADAM17, AJUBA, APC, BCL6, BTG2, CD274, CDK6, CHD7, CREB1, CRK, CSNK1G1, CX3CL1, DNM1, DNMT3A, FBXW7, FGF2, HIF1A, HIP1, IGF1, IL13, IRF1, ISLR2, ITGAV, ITGB3, KIF13A, KPNA1, NREP, OXSR1, PDGFRA, PLAT, PTPRJ, PUM2, ROBO2, RORA, SCMH1, SPARC, SPIRE1, STRN, TET2, TGFB1, TGFB2, TGFBR2, TNRC6A, VPS37A, WNT3A, YES1, ZFPM2

Column: painreports-6-e950-s001.xlsx-Table_4-Unnamed_37
Caption: SUPPLEMENTARY MATERIAL
Genes (44): ABCA1, ABCG1, AJUBA, APP, ATP2A2, ATP7A, BAK1, BCL11B, BCL6, BRSK2, CDK6, CEP97, CHD7, CRK, DCUN1D3, DLL4, EMP2, EPHB3, ERBB3, ERCC6, FBN1, FGF2, HEATR3, HIF1A, HMGA1, HOXA9, IGF1, IRF1, ITGA6, KDM2A, LDLRAD4, LHFPL2, MAP2K4, NPTX1, OSBPL8, PAFAH1B1, PIK3R1, RAB14, SGTB, SLIT3, SP1, TAPT1, TGFBR1, TRAF3

Column: painreports-6-e950-s001.xlsx-Table_4-Unnamed_38
Caption: SUPPLEMENTARY MATERIAL
Genes (46): ABCG1, ADAM17, APP, APPL1, ATXN3, BCL2, BCL2L1, BCL6, BTG2, CCNY, CDH22, CLTC, CPEB4, CPLX2, CREB1, CREBZF, CYLD, DLG5, DLL4, FGF2, HECW2, HMGA2, IGF1, LGR4, LIN7C, LUC7L, MAPK14, PLEKHA1, PLXND1, PTEN, PTPRD, PTPRJ, RHOA, RNF152, ROBO1, SLIT3, SMAD2, SPRED1, TBC1D8B, TBX5, TCF7L2, TGFBR1, THBS1, TRAPPC8, UTRN, WNT11

Column: painreports-6-e950-s001.xlsx-Table_4-Unnamed_39
Caption: SUPPLEMENTARY MATERIAL
Genes (39): ADAM17, APBA1, APP, ATP2B2, BAK1, BCL6, BMPR2, BTBD3, CADM1, CDH22, COL3A1, CPLX2, CREB1, DLL1, DLL4, DNMT3A, FGF2, HMGA2, HOXA9, ID1, IGF1, IL10, ITGB8, JARID2, LIN28A, MAPK14, MFHAS1, NEDD4L, NHLRC1, OTUD4, PTEN, PUM2, ROBO2, SIK1, SNAP25, SOCS6, SPARC, SPIRE1, TULP4

Column: painreports-6-e950-s001.xlsx-Table_4-Unnamed_40
Caption: SUPPLEMENTARY MATERIAL
Genes (41): ADAM17, AKT3, APP, BCL2, BCL2L11, CAMK2A, CBX7, CHRNA7, COL2A1, DCLRE1C, DCX, EPHA4, FSTL1, GNPTAB, GRIN1, HECW2, IFT56, IRF1, ITGB3, ITGB8, LUC7L, MAPK1, MCL1, NFE2L2, NPNT, PAFAH1B1, PDGFRA, RGMA, SLC16A14, SLC24A2, SLIT3, SP1, STK24, TBC1D20, TCF7L2, TFAP2B, TGFB2, TGFBR1, TRPC3, UBR3, YWHAZ

Column: painreports-6-e950-s001.xlsx-Table_4-Unnamed_41
Caption: SUPPLEMENTARY MATERIAL
Genes (47): ABI2, ADAMTS9, ANKRD9, APCDD1, ATXN3, BAK1, BMPR1A, CCNJL, COL1A2, CREB1, CRK, CXADR, DDX5, DLL4, DMD, FBXW7, FCHSD2, HMGA2, HOXA9, IGF1, IGFBP3, IRF4, ITGA4, KIF5A, KIF5C, KMT2A, MCL1, MDN1, MFN1, NEDD4L, PIK3R1, PLEKHA1, PPP6C, PTEN, RUNX1, SIX4, SLC6A4, SLIT3, SMAD2, SOCS6, SP1, SPSB4, TBC1D20, TLR4, TMOD1, WNT11, XPR1

Column: painreports-6-e950-s001.xlsx-Table_4-Unnamed_42
Caption: SUPPLEMENTARY MATERIAL
Genes (45): APP, BCL2, BCL2L11, CALD1, CASP3, CAV2, CHD7, CPEB1, CREB1, DCUN1D3, DGKI, DLG5, DNM1, DNMT3A, DOT1L, EPHA4, ERCC6, FMN2, HMGA2, HYCC2, IGFBP3, ITGA6, ITGAV, LIN28A, MAPK1, MAPK14, NACC1, NDNF, NRARP, PRNP, PTEN, RASGRP1, RIOK3, RNF152, RNF4, SLC6A4, SMAD7, SNAP25, SNX27, SPRED1, STARD13, TGFB2, VAV3, YY1, ZFPM2

Column: painreports-6-e950-s001.xlsx-Table_4-Unnamed_43
Caption: SUPPLEMENTARY MATERIAL
Genes (45): ABHD5, ADAM17, APP, ATP2B2, BCL2L11, BCL6, CD274, CHRNA7, CLOCK, COL1A1, COL3A1, CREBZF, DCLRE1C, DCX, EDEM1, EPHA4, ERCC6, FBN1, HIF1A, HYCC1, IGF1R, IRF4, ITGA6, ITGB3, MACF1, MAP3K1, MAPK1, MECP2, MID2, NRARP, NREP, PAFAH1B1, PTPRJ, PUM1, RAB14, RNF150, SCAMP5, SENP2, SOCS6, STK24, TGFB2, TGFBR1, TMOD1, TSPAN2, YY1

Column: painreports-6-e950-s001.xlsx-Table_4-Unnamed_44
Caption: SUPPLEMENTARY MATERIAL
Genes (44): ACVR1B, APC, ARL6IP1, ATP7A, BAK1, BCL6, BMPR2, COL3A1, CRK, DLL4, ELAVL4, ERO1A, ETV6, FBN1, GPR157, HEG1, HERPUD2, KLF10, KLF7, LIN7C, MID2, NPAT, NREP, PDGFRA, PTEN, PTPRG, PTPRJ, RASGRP1, RICTOR, RS1, SIX4, SNX9, SOCS6, SPOCK2, TBC1D30, TBC1D8B, TGFB1, TGFBR3, TMEM106B, TNRC6A, TRAF3, UBE2N, VEGFA, WASF2

Column: painreports-6-e950-s001.xlsx-Table_4-Unnamed_45
Caption: SUPPLEMENTARY MATERIAL
Genes (42): ACVR1B, AGFG1, CASK, CBFA2T3, CHL1, CHRNA7, CLOCK, CXADR, DLG5, DNM1L, DNMT3A, EMP2, F3, FUBP1, FZD4, ITGA4, KCNK1, NRARP, PIK3R1, PLEKHA1, PRNP, PUM1, RAB11FIP1, RAB30, RGMA, RICTOR, RNF4, SGTB, SLIT3, SMAD7, SNAP25, SP1, SPIRE1, SPRED1, STYX, SYT11, TBX5, TGFB1, TGFB2, TNRC6A, VAV3, WARS2

Column: painreports-6-e950-s001.xlsx-Table_4-Unnamed_46
Caption: SUPPLEMENTARY MATERIAL
Genes (41): ABHD5, APP, ARL6IP1, ATG16L1, BCL2, BCL2L2, BMPR1A, CADM1, CASP3, CCDC88A, CHL1, CHRNA7, COL1A1, COL1A2, CYLD, DAGLA, DOT1L, GRIN1, HMGA2, ITGA4, KDM5B, KIT, MAPK14, NUDT11, PAFAH1B1, PLXND1, PTEN, RAB5B, RASGRP1, RIOK3, SCMH1, SLC23A2, SLC8B1, SPARC, STYX, TAPT1, TBC1D20, TGFB1, TGFBR1, THBS1, ULK1
